Gene lists read by software from the paper's tables and supplementary files (Rummagene). Names were converted to human gene symbols, whatever the organism studied; row order is not kept.

Genes (27): AIFM3, AKT1, ATG12, ATM, BCL2, BRCA1, CDK4, DRAM1, DUSP10, E2F1, EGFR, H2AX, JUN, LDHA, MCL1, PBK, PKM, PRKDC, PTEN, RAD51, SIRT1, STAT3, STMN1, TCEAL1, TCEAL7, TP53INP1, UBQLN1
Column: cancers-12-01662.nxml--Target
Caption: IR. We also present an overview of ncRNAs that alter radiosensitivity of cancer cells (**Table 1**)  microRNAs (miRNAs) promoting radiosensitivity or radioresistance in cancer cellsCyclin D1ATMHIF-1αSIRT1ATG12H2AXDRAM1TP53INP1LyGDIRAD51mTORDNA-PKcsSTMN1CDK4STAT3PIM 1p21c-JunEGFRPKM2E2F1AKTBcl-2BRCA1Wnt2BMcl-1Beclin-1, DRAM1UBQLN1Beclin-1WntAKT, RAD52β-cateninLDHAc-MYCDUSP10PBKWnt1P21PTENPTEN, p21GSK3βAIFM3p53, Apaf-1TCEAL7p53Rb

Paper: PMC7352793
